Source: Rummagene, which extracts columns of genes from supplementary tables. Genes are given as human symbols even where the study used another organism, and not in the table's order.

Genes (599): A4GNT, ABCC3, ABHD11, ABTB1, ACSL6, ACTR5, ACVR1B, ADAM10, ADAM23, ADAMTS9, AGAP3, AGRN, AIF1, AIFM1, AKAP17A, AKNA, AMDHD2, ANKIB1, ANKRD37, ANKRD6, ANKS1A, ANXA8, AOPEP, APBA1, APBA2, APBB2, AR, ARHGAP27, ARHGAP31, ARHGAP32, ARHGAP33, ARIH2, ARK2N, ARMCX4, ARMH4, ARSB, ASIP, ASRGL1, ATAD3B, ATF6B, ATG16L1, ATP1A3, ATP2A1, ATP2B3, ATRN, ATXN7, B3GAT1, B3GNT7, B3GNT8, B4GALT1, BBS9, BCKDHB, BCL11A, BCL7A, BDP1, BMP8B, BOC, BPIFA3, BRD4, C10orf67, C1RL, C1orf21, C4orf17, C6orf163, CA13, CABP7, CACNA1I, CAMK2N2, CAMTA1, CAPRIN1, CASP6, CCDC183, CCDC7, CCL23, CCNA1, CD248, CD300LG, CD40, CD8A, CD9, CDC42BPA, CDCA2, CDK16, CDSN, CELF4, CEP128, CEP63, CES1, CFAP410, CHRND, CHST10, CHST4, CHST5, CISD1, CLINT1, CLSPN, CLTA, CNGB3, CNOT9, CNTN1, COL10A1, COL4A2, COL8A2, COLEC10, COTL1, COX6B2, CPA4, CREBBP, CRLS1, CSF3R, CSGALNACT1, CSHL1, CSN2, CSNK1E, CTH, CTIF, CTNND2, CTSB, CUL4A, CUL5, CUX2, CXCL8, CXXC5, CYP17A1, CYP2A6, CYP2C18, CYP46A1, CYP4A11, CYRIA, CYTH3, DCAF8, DCANP1, DDI2, DDR1, DDX28, DDX54, DDX59, DENND4C, DLG4, DNAI2, DPF1, DPYSL4, DRC11, DUSP16, DYNC1H1, DYNLT2, DZIP1, ECT2, EDNRA, EEF1A2, EEF1G, EGFR, EGLN2, EI24, ELK3, EMD, EMID1, EML5, EN2, ENKD1, EPB41L4B, EPS8, EPS8L1, ERBIN, ESR2, ESS2, ESYT2, FADS2, FAM53B, FANCB, FBN1, FBXL17, FBXO27, FBXO42, FBXW10, FCER2, FCGR2B, FETUB, FEZ1, FGFBP3, FHAD1, FKBP14, FKBP15, FKBP1A, FLYWCH1, FOLH1, FOSL2, FOXP4, FSCN1, FUS, FUT7, FYN, GAD1, GARIN1B, GAS2L1, GATA5, GATAD2B, GCC1, GDF11, GDPD2, GFRA1, GINS4, GJA4, GKN2, GLIPR1, GLS, GNL3L, GOLM1, GPR45, GPX5, GRIN3A, GSTT1, GTF2A1, H2AC15, HBB, HBP1, HCFC1, HCFC1R1, HDAC4, HERC1, HES1, HIGD2A, HINT1, HMGA2, HNF4A, HNRNPC, HPSE, HRH1, HUWE1, IL11, IL18RAP, IL1RN, IL33R, IL4R, IMPACT, INKA2, IPO9, IQCE, IQSEC3, ITGB1, ITGB5, ITGB8, JAK3, KCNAB1, KCNC3, KCNK12, KCNMB1, KCNQ1, KCTD5, KDM4B, KIAA0930, KIAA1217, KIAA1958, KIF1B, KISS1R, KLF16, KLHL11, KLK3, KMT2A, KMT2C, KPTN, KRT6B, KRTAP10-11, KRTAP4-3, KRTAP4-4, KY, LAD1, LAT2, LATS1, LEMD2, LETM2, LHX3, LHX4, LIFR, LLGL1, LMNA, LMX1B, LRP8, LRRC28, LRRC56, LRRFIP1, LRSAM1, LUZP4, LY6G6C, LY6H, LY9, LYPLAL1, MAGEA1, MAGI1, MAGI3, MAP10, MAP6, MAPK1IP1L, MASP1, MASP2, MESP1, METAP2, MGAT4A, MGST1, MIDN, MINDY2, MMP13, MMP27, MOCOS, MS4A6A, MSH5, MTA1, MTA2, MTCL2, MTMR2, MTNAP1, MTOR, MTSS1, MUC13, MUCL3, MYADM, MYO1E, MYO3A, MYO3B, MYOZ3, NCAN, NDST1, NDUFA2, NECTIN1, NEFL, NEK10, NEK4, NENF, NF1, NHEJ1, NHSL1, NISCH, NKD2, NLRC4, NLRP12, NLRP8, NMNAT2, NOC2L, NOXO1, NPAS3, NPFF, NR1I2, NREP, NRIP3, NRXN1, NTRK3, OCLN, OGDH, OLIG1, OPN3, OR13C4, OR2L2, OR51I1, OR7A5, OSBPL3, OSTF1, OTUB2, OTUD5, OTUD7B, OVOL1, P4HA3, PACSIN2, PAK6, PARG, PARP10, PBRM1, PBX1, PCDH7, PCSK4, PDE1A, PDLIM7, PDZK1IP1, PEAR1, PFKFB4, PGA3, PGRMC2, PHF8, PIEZO2, PIGL, PIWIL1, PLAAT2, PLAAT5, PLD1, PLEKHA5, PLEKHA8, PLEKHM1, PMEPA1, POLH, POMT2, PPIL6, PPP1R1C, PRM1, PRND, PROX1, PRR12, PRRC2B, PRSS2, PSIP1, PSPC1, PTCD1, PTK7, PTPN14, PTPN9, PTPRG, PTPRM, PYGM, QRSL1, RAB32, RAB6B, RABGAP1L, RANBP17, RANBP3, RASGRP4, RASL11B, RAVER2, RBFOX1, RBPMS, RCE1, RCN3, RERE, REV3L, REXO1, RGR, RHEX, RHOJ, RIMS4, RNASE4, RNF130, RNF151, RNF170, RNF207, RNF7, RORA, RPRM, RREB1, RUBCN, RUNX1, RYR3, S100A8, S100P, SACK1C, SAG, SAMD4A, SBSPON, SCG2, SCN1A, SDR42E1, SEMA4F, SEMA4G, SERPINB8, SERPINF1, SFXN3, SGK2, SH3YL1, SHMT1, SIAE, SIGLEC6, SIM1, SIM2, SIPA1L2, SLC15A1, SLC19A2, SLC23A2, SLC25A34, SLC25A37, SLC27A5, SLC28A2, SLC2A3, SLC2A4RG, SLC2A9, SLC35E1, SLC4A1, SLC4A4, SLC51A, SLC5A4, SLC6A2, SLC7A8, SLC8A1, SLC9D1, SLCO2B1, SLMAP, SMPDL3B, SMTN, SNTG1, SNX24, SNX8, SOCS3, SOX2, SOX5, SPART, SPDYE1, SPEG, SPHK1, SPTLC2, SREBF1, SRPRB, SRSF5, SSH2, SSX2IP, ST3GAL2, ST6GAL1, ST6GALNAC3, STAMBPL1, STAU2, STK24, STK4, STK40, STOM, SULT1B1, SV2B, SYDE2, SYT15, SYT9, TAMALIN, TAOK1, TAS2R50, TBC1D21, TBX1, TBX2, TCF3, TCF4, TCN2, TCP10L, TEAD2, TEX11, TFE3, TLCD3A, TLK2, TM4SF20, TMCC3, TMEFF2, TMEM106A, TMEM132A, TMEM53, TMEM70, TMPRSS6, TNFAIP8, TNFSF15, TNKS, TNS1, TP63, TPGS2, TPPP2, TPRG1, TRA, TRIM10, TRIM5, TRIM50, TRIM51, TRPM3, TRPS1, TSC22D2, TSPAN10, TTBK2, TUBB6, TUBGCP2, TULP4, UBASH3B, UBE3C, UCN2, UGP2, UPP2, USH1G, USP2, VASH1, VEPH1, VGLL4, VSIG2, VTI1A, WDFY2, WDFY3, WDR35, WDR59, WDR62, WDR91, WFDC8, WFDC9, WNK2, WNT10A, WWOX, WWTR1, YTHDC2, ZDHHC3, ZFP1, ZFP41, ZMYM6, ZNF141, ZNF160, ZNF214, ZNF221, ZNF229, ZNF444, ZNF471, ZNF547, ZNF569, ZNF614, ZNF654, ZNF711, ZNF721
Column: jcmm0013-3343-sd2.xls-cluster1-Gene_Symbol

Genes (351): A4GNT, ABCC3, ABHD11, ACSL6, ACSM5, ACTR5, ADAM23, ADAMTS9, AGAP3, ANKRD37, ANKS1A, AOPEP, APBA2, ARHGAP31, ARHGAP32, ARHGAP33, ARIH2, ARMH4, ARSB, ASPG, ASRGL1, ATAD3B, ATG16L1, ATP1A3, ATP2A1, ATRN, B3GAT1, B3GNT7, B3GNT8, B4GALT1, B9D2, BBS9, BCL11A, BDP1, BLTP3B, BOC, BPIFA3, BRD4, C10orf67, C1RL, C1orf21, C4orf17, CA13, CABP7, CACNA1I, CAMTA1, CASP6, CCDC60, CCNA1, CD300LG, CD40, CD8A, CD9, CDC42BPA, CDK16, CEP128, CEP164, CHRND, CHST10, CHST4, CHST5, CILP2, CNGB3, CNTN1, COL10A1, COL4A2, COL8A2, COX6B2, CPA4, CSF3R, CSH1, CSN2, CTH, CTIF, CTNND2, CXCL8, CXXC5, CYP27C1, CYP2C18, CYP46A1, CYRIA, DCAF8, DDI2, DDX54, DDX59, DLG4, DNAI2, DYNC1H1, DYNLT2, DZIP1, ECT2, EDNRA, EEF1A2, EI24, ELK3, EMD, EN2, ENDOV, ENKD1, EPB41L4B, EPS8L1, ESS2, FANCB, FANCM, FBN1, FBXO27, FCER2, FCGR2B, FGFBP3, FIMP1, FKBP1A, FLYWCH1, FOLH1, FOSL2, FOXP4, FOXRED2, FSCN1, FUS, FUT7, GAD1, GAS2L1, GDPD2, GINS4, GJA4, GKN2, GNL3L, GPR45, GRIN3A, GTF2A1, HCFC1R1, HDAC4, HERC1, HES1, HNF4A, HPSE, HRH1, IL11, IL18RAP, IL1RN, IL33R, IL4R, IMPACT, IQCE, IQSEC3, JAK3, KCNAB1, KCNK12, KCNMB1, KCNQ1, KIAA1217, KISS1R, KLHL11, KLK3, KPTN, KRT6B, LAD1, LAT2, LEMD2, LETM2, LHX3, LHX4, LLGL1, LMNA, LMX1B, LRRC28, LRRC56, LRSAM1, LUZP4, LY6H, LY9, LYG1, MASP1, MASP2, MEDAG, MESP1, MGST1, MIDN, MMP13, MMP27, MS4A6A, MTA2, MTMR2, MTSS1, MUC13, MUCL3, MYADM, MYO3B, MYOZ3, NCAN, NDST1, NDUFA2, NECTIN1, NEK10, NF1, NKD2, NLRP12, NLRP8, NMNAT2, NOXO1, NPAS3, NPFF, NR1I2, NREP, NTRK3, OLIG1, OPN3, OR51I1, OSBPL3, OSTF1, OTUB2, OVOL1, P4HA3, PCSK4, PDE1A, PDLIM7, PDZK1IP1, PEAR1, PFKFB4, PGCKA1, PGRMC2, PIWIL1, PLAAT2, PLAAT5, PLD1, PLEKHA5, PLEKHA8, PMEPA1, POMT2, PPP1R1C, PRM1, PRND, PRRT3, PTCD1, PTK7, PTPN14, PYGM, QRSL1, RAB32, RAB6B, RABL6, RASGRP4, RCE1, RCN3, RGR, RHOJ, RIMS4, RNF151, RNF7, RUBCN, S100A8, S100P, SACK1C, SBSPON, SCG2, SCN1A, SDR42E1, SEMA4F, SEMA4G, SERPINB8, SERPINF1, SFXN3, SGK2, SHMT1, SIAE, SIGLEC6, SIM1, SIM2, SIPA1L2, SLC15A1, SLC19A2, SLC23A2, SLC25A34, SLC28A2, SLC2A4RG, SLC49A3, SLC5A4, SLC7A8, SLC9D1, SLCO2B1, SLMAP, SMTN, SNTG1, SNX24, SNX29, SOCS3, SOX2, SPDYE1, SPHK1, SPMIP10, SSX2IP, ST6GAL1, STAMBPL1, STK24, STK40, STOM, SULT1B1, SYDE2, TAMALIN, TBC1D21, TBX1, TBX2, TCF3, TCF4, TCN2, TEAD2, TEX11, TLCD3A, TM4SF20, TMEM70, TMPRSS6, TNFSF15, TNKS, TNS1, TP63, TPPP2, TPRG1, TRIM50, TRIM51, TRPS1, TSPAN10, TTBK2, TUBB6, TULP4, UBALD2, UCN2, UPP2, USH1G, USP2, VEPH1, VMO1, WDFY3, WDR35, WDR59, WDR62, WDR86, WDR91, WFDC8, WFDC9, WNK2, WNT10A, ZFP30, ZMYM6, ZNF160, ZNF214, ZNF444, ZNF471, ZNF547, ZNF569, ZNF614, ZNF654, ZNF711
Column: jcmm0013-3343-sd2.xls-cluster1-Ensembl

Genes (447): ABCA3, ABCA4, ABCB9, ACTL8, ACTR3, ACVR2A, ADCY9, ADCYAP1, ADGRD1, ADGRF1, ADGRG5, ADGRG6, ADM, AGFG2, AGRN, AHSG, AKAP12, AKAP13, ALDH1B1, ALOXE3, AMELX, AMH, ANKS1B, AOAH, AP3B1, AP4E1, APOA4, APOM, AQP4, AQP9, ARAP1, ARHGAP22, ARHGEF10L, ARHGEF12, ARID1B, ARNT, ARVCF, ASB7, ASPH, ASXL3, ATF6B, ATG9B, ATP11A, ATP6AP1, ATPAF2, AVPR2, B3GNT6, BAIAP2, BBS1, BCL2L10, BCL6B, BCL7A, BICD1, BKGD, BSDC1, C10orf67, C1GALT1C1, C9orf85, CA8, CABP1, CABP2, CACNA1I, CACYBP, CADM4, CALB1, CALD1, CAPN6, CAPS, CARTPT, CAVIN1, CCDC17, CCDC170, CCDC69, CCDC8, CCKBR, CCL11, CD276, CD38, CD84, CDH6, CDNF, CDSN, CEBPA, CELF4, CELSR1, CFH, CHIC1, CHRNA4, CHST5, CIP2A, CLASP1, CLCC1, CLDN19, CLIC4, CLXN, CMPK1, COL4A5, COMMD1, COQ9, CPXM2, CRACD, CREBZF, CROCC, CSNK1D, CSRP2, CTDSP2, CTSF, CYBB, CYP4F12, DAPP1, DCN, DDX56, DEPDC4, DHRS7, DLC1, DLX5, DNAH10, DNAH5, DNAJA4, DNAJC8, DROSHA, DTNA, DUS4L, EEF1G, EFCAB14, EGFR, EHBP1L1, EIF4EBP2, EIF4ENIF1, ELK4, ELL3, EML2, ENOSF1, ENPP3, ENTPD5, EPB41L4B, EPS8L2, EPSTI1, EPX, ERBB4, ERG28, ERI3, EXOC6, EXTL3, FARP1, FBXO3, FGFR1OP2, FITM2, FOXL2, FOXN3, FOXP1, FRAS1, FRMD5, G3BP1, GAB2, GABPA, GALNT14, GAPVD1, GATA2, GCC1, GCNT3, GFRA3, GIMAP5, GJC1, GLS, GOLGA2, GPR153, GPR15LG, GPR173, GPR180, GSDMB, H2BC9, H4C5, HAS3, HCK, HEATR5A, HELQ, HHAT, HIF3A, HIP1, HIPK3, HMGA2, HNRNPLL, HOXA4, HRH2, HSD11B1L, ICAM3, ICE2, IDH1, IGFBP4, IL22RA1, INF2, IRF2BP2, IRX2, ITGAV, ITIH4, ITIH5, ITPR3, IZUMO1, JAG1, JDP2, KCNJ16, KCNJ5, KIF1C, KIF5C, KIR2DS3, KLHL18, KRT1, KRT40, KRT7, LAD1, LAMC1, LCA5, LCOR, LEF1, LEPR, LETM2, LGALS8, LHB, LIPE, LMO7, LPIN1, LRRC71, LRRFIP1, LTBP1, LYST, LZTS1, MACF1, MAN1A1, MAP3K5, MAPK8IP2, MARVELD2, MBNL2, MCC, MICALL2, MIER2, MMAB, MOS, MPZ, MPZL2, MRPL44, MS4A3, MS4A7, MSR1, MTM1, MTMR3, MUC5AC, MYH13, MYRF, NAV1, NBEA, NCKIPSD, NCS1, NDOR1, NEBL, NEDD9, NEK6, NELFA, NF2, NFRKB, NKX2-5, NLRP12, NMNAT2, NNMT, NOL3, NOP14, NOS1, NPAP1, NR0B1, NR4A1, NRP2, NSL1, NUP50, NYAP2, OLFML3, OR10K1, OR2F2, OSBP2, OTP, PADI2, PAFAH2, PAH, PATJ, PAX8, PBX3, PCBP3, PDGFB, PDZD8, PDZRN3, PEX2, PFN2, PGLYRP2, PHLDB1, PIK3C2B, PIMREG, PKD2L1, PLCB3, PLD5, PLEKHA2, PLGLB2, PLIN1, PML, PNMA6A, POU3F1, PPARD, PPFIA3, PPP1R11, PPP2R2B, PRDX3, PRKCA, PRKD3, PSEN1, PTK2, PTPN22, PURB, RAB11FIP3, RAB3A, RAB40B, RARRES1, RASGRF2, RHBDF1, RNF130, RORA, RPH3AL, RRAD, RTBDN, RTL9, RUNDC3A, RXRB, RYK, SASH1, SATL1, SCFD2, SCUBE3, SCYL1, SDS, SEC16B, SEMA6D, SERP2, SESN3, SFPQ, SFXN5, SGMS1, SH3BP1, SLC12A9, SLC17A9, SLC1A6, SLC22A7, SLC25A24, SLC25A4, SLC25A5, SLC2A1, SLC2A4RG, SLC30A9, SLC4A1, SLC5A11, SLC66A1, SLC7A9, SLC8A1, SMAD5, SMG6, SNED1, SORCS2, SP8, SPAG4, SPTBN1, SPTBN5, SRC, SRGAP3, SRI, SRP72, SSX1, SSX2, ST6GALNAC5, STAB2, STBD1, STK17A, STOML3, STON1, STX17, SVIL, SYNGR1, TAB1, TACC1, TANC1, TBXA2R, TCF4, TDRKH, TENM4, TFCP2, THADA, TK2, TLE2, TLK1, TLL2, TMED10, TMEM108, TMEM50B, TMPRSS11D, TNFAIP2, TPD52, TPMT, TRAF7, TRAPPC2L, TRIM61, TRIO, TRPM1, TSHR, TSKS, TXNDC2, TYR, UBAC2, UBE2J1, UBE2L3, UBE3C, UFL1, UNC5A, VEZT, VMA12, WDR6, WNT10A, WWC2, XPO5, YAE1, ZC3H12C, ZC3H6, ZCCHC2, ZCCHC7, ZDHHC1, ZFR, ZFY, ZNF134, ZNF200, ZNF230, ZNF333, ZNF473, ZNF507, ZNF524, ZNF525, ZNF551, ZNF552, ZNF565, ZNF585B, ZNF586, ZNF639, ZNF681, ZNF804A
Column: jcmm0013-3343-sd2.xls-cluster2-Gene_Symbol

Genes (227): ABCA3, ABCA4, ABCB9, ACTL8, ADCY9, ADCYAP1, ADM, AGFG2, AHSG, ALDH1B1, ALOXE3, AMELX, AQP9, ARAP1, ARHGAP22, ARHGEF12, ASXL3, ATG9B, AVPR2, BAIAP2, BBS1, BCL2L10, BLTP3B, C10orf67, CABP1, CACYBP, CADM4, CALB1, CALD1, CAPN6, CAPS, CARTPT, CAVIN1, CCDC170, CCL11, CD276, CELSR1, CFAP65, CHRNA4, CHST5, CIP2A, CLDN19, CPXM2, CREBZF, CROCC, CSRP2, CSTPP1, CTSF, CYBB, DEPDC4, DLC1, DLX5, DMAC2, DNAH10, DNAJA4, DUS4L, EFCAB14, EGFR, EHBP1L1, ELK4, ELL3, ENPP3, ENTPD5, ERBB4, EXD3, EXTL3, FOXP1, FRMD5, GALNT14, GCC1, GCNT3, GFRA3, GOLGA2, GPR15LG, GPR173, HAS3, HCK, HELQ, HNRNPLL, HRH2, HSD11B1L, IGFBP4, IL22RA1, ITGAV, ITIH4, IZUMO1, JDP2, KCNJ16, KCNJ5, KRT1, LAD1, LCA5, LEF1, LGALS8, LHB, LMO7, LPIN1, LRRC71, LRRFIP1, LRWD1, LTBP1, LYST, MAPK8IP2, MCC, MIER2, MMAB, MOS, MPZ, MPZL2, MS4A3, MS4A7, MSR1, MTM1, MTMR3, MYRF, NBEA, NBPF6, NCS1, NEBL, NEK6, NF2, NFRKB, NKX2-5, NLRP12, NNMT, NOL3, NOS1, NPAP1, NR0B1, NR4A1, NYAP2, OLFML3, OSBP2, OTP, PADI2, PAFAH2, PAH, PATJ, PAX8, PDGFB, PDZD8, PGLYRP2, PHLDB1, PIK3C2B, PKD2L1, PLCB3, PLD5, PLIN1, PML, PPARD, PPFIA3, PPIP5K1, PPP2R2B, PRDX3, PRELID2, PRKD3, PSAPL1, PTPN22, RAB3A, RAB40B, RBM47, RELL1, RHBDF1, RPH3AL, RRAD, RTBDN, RYK, SASH1, SDS, SH3BP1, SLC12A9, SLC17A9, SLC22A7, SLC25A24, SLC25A4, SLC2A1, SLC2A4RG, SLC4A1, SLC7A9, SLFNL1, SMAD5, SMG6, SNED1, SP8, SPAG4, SPEM1, SRC, SRI, SSX1, STAB2, STK17A, STOML3, STX17, SVIL, SYNGR1, TAB1, TLE2, TLL2, TMEM184A, TMPRSS11D, TNFAIP2, TRAF7, TREML4, TSKS, TSLIG2, TXNDC2, TYR, UBE2L3, VPS50, VPS53, WDR6, WWC2, ZC3H12C, ZCCHC2, ZNF200, ZNF23, ZNF230, ZNF354B, ZNF428, ZNF473, ZNF507, ZNF524, ZNF552, ZNF565, ZNF710, ZNF776, ZNF804A
Column: jcmm0013-3343-sd2.xls-cluster2-Ensembl

Genes (689): AADAT, ABCA10, ABCA5, ABCC3, ABCC4, ABCC8, ABHD5, ABO, ACVR1B, ADAM12, ADCK2, ADCY1, ADD2, ADGRA1, ADGRA2, ADGRG7, ADH7, ADSS1, AFDN, AHDC1, AKAP1, AKT3, ALCAM, AMELY, ANGPT2, ANKRD28, AOAH, AP1S3, APBA1, APBB3, APLN, APLP2, APOA5, AQR, ARFGEF2, ARHGAP18, ARHGAP23, ARID1B, ARIH1, ARL3, ARL4C, ARRB1, ARSA, ARSI, ARTN, ASB12, ASB4, ASIC2, ATG10, ATP10D, ATP2B2, ATP5F1C, ATP5MF, ATP8A1, ATP8B3, AUTS2, AXIN1, AXIN2, B4GALNT1, BACE2, BAIAP2L2, BATF3, BBX, BCAP29, BCAT1, BCL6, BHLHE40, BMP2, BPIFB2, BPIFB4, BRCA1, BST1, BTBD9, C18orf54, C1QBP, C1QTNF1, C1orf53, C1orf87, C2CD2, C7orf33, C9orf40, CABP4, CABP7, CACNA1E, CACNA1G, CACNG4, CACNG7, CAMK1, CAMK2N1, CAPNS2, CASP10, CASS4, CCDC172, CCDC181, CCL1, CCL4, CCL5, CCN1, CCNB3, CCNL1, CD177, CD244, CD40LG, CDAN1, CDC14B, CDC25A, CDH24, CDH7, CDIN1, CDX1, CEACAM19, CELA2B, CELF4, CELSR3, CENPV, CEP290, CERS6, CFAP53, CFAP91, CFH, CHDH, CHMP1B, CHRNA10, CHRNB2, CHRNE, CHST15, CHST8, CLDN7, CNGA1, CNIH1, CNIH4, CNOT9, CNR1, COL18A1, COPS2, COPS8, COX7A1, CRIPT, CRLF2, CRTAM, CSF2, CSF3R, CSHL1, CSTF2, CSTPP1, CTPS1, CTSZ, CTTNBP2, CWF19L1, CXCL10, CYB5A, CYP2C9, CYP3A5, CYRIB, DCX, DDC, DDHD1, DECR2, DEFB103A, DEFB129, DENND2A, DENND2D, DHCR7, DHDDS, DHRS3, DHX37, DIAPH1, DIAPH3, DISP3, DKC1, DLC1, DLG4, DMD, DNA2, DNAI4, DNMT3B, DPCD, DRAP1, DRC10, DUSP10, DYNLT2, DYRK1B, EDARADD, EHBP1, EIF4G3, ELL2, ELOVL6, ELP6, ENC1, EOMES, EPB41L2, EPHA6, EPOR, EPS8, ERBB3, ERG, ERLIN1, ERN1, ESCO2, ETV2, EXOSC3, EXPH5, F2R, FAAP20, FAHD1, FAM13C, FAM167A, FAM86B1, FAR1, FAR2, FARP2, FASLG, FBLN1, FBXO2, FBXO31, FBXO41, FBXO9, FCGBP, FCGR1A, FCHSD1, FKBP1A, FNDC7, FOLR3, FOXD4, FOXN3, FRMD4B, FSBP, FTCD, FUT8, FXYD2, G3BP1, GABRA4, GABRB3, GAL3ST3, GALNT17, GALR3, GAS2L1, GAST, GEMIN7, GFI1, GFRA2, GID4, GINS4, GJB2, GJB6, GK, GKAP1, GLI3, GLRX3, GNAO1, GOLIM4, GOSR2, GP9, GPAM, GPATCH4, GPC3, GPR107, GPR156, GPR35, GPR62, GPSM1, GPSM2, GRIK1, GRIK4, GRIN2C, GSTM5, GTF2IRD2, GZMK, HAPLN4, HAS3, HDAC11, HDGFL3, HECTD1, HEG1, HELLS, HEMK1, HIC2, HIRA, HKDC1, HLA-DQA1, HNRNPD, HSPA14, HYI, ID2, IER3, IFNG, IL13, IL17RB, IL3, IL4, IL5, IL6R, IL7R, IL9, IMMT, INHBE, INPP4A, IPO5, IRAG2, ITPR1, KCNA2, KCNIP3, KCNJ12, KCNJ2, KCNN1, KCNQ4, KDELR3, KDM4B, KHDRBS3, KLC1, KLF12, KLF4, KLHDC7A, KLHL22, KLHL29, KLRD1, KRIT1, KRT37, KRT7, KRTAP4-11, KSR1, LAMA3, LATS2, LCAT, LDHAL6B, LENG9, LGR4, LGSN, LIF, LILRB1, LMO4, LRMDA, LRPPRC, LRRC41, LRRN3, LTBP1, LYN, LYZL4, MAG, MAML2, MAN1C1, MAP2K2, MAP3K13, MAP3K20, MARK1, MASP1, MASP2, MAST2, MATCAP2, MCCC1, MCF2L, MCM4, MCM5, MCOLN2, MCTP2, MDFIC, MDM4, ME3, MECP2, MED30, MEF2C, MEIS3, MEP1B, MGLL, MGST1, MMP17, MMP25, MOBP, MOGAT2, MORN4, MPHOSPH9, MPPED1, MRPS5, MTBP, MTCL3, MTFR1, MTG2, MUC6, MYBBP1A, MYCT1, MYEF2, MYH11, MYH14, MYO3A, MYO7A, MYO9B, MYOT, NAV1, NEDD1, NEDD8, NEFH, NFAT5, NFATC2, NFE2L2, NGB, NHERF2, NKX2-1, NLGN4X, NLRP7, NOX4, NPC1, NPM1, NRG1, NRG3, NTRK2, NUDT3, NUF2, NUTM2B, NXPH2, OGFR, OR5P3, OR7C1, ORC1, OSGEP, OTOF, OTUD3, PACC1, PAICS, PALLD, PANK2, PAPPA, PAWR, PBLD, PCDH11Y, PCLO, PCNX2, PCSK2, PDE4D, PDE7B, PDLIM5, PDZD8, PELO, PER3, PEX5L, PGA5, PGAP1, PHGDH, PHTF1, PIGT, PIR, PLA2G3, PLA2G6, PLCB1, PLCB2, PLEK, PLEKHA3, PLEKHG6, PLOD2, POFUT2, POGLUT2, POGLUT3, POLE, POLR1A, PPARD, PPIC, PPIF, PPP1R14C, PPP1R9B, PPP4R3B, PPP6R1, PRCC, PRDM16, PRKCQ, PRKDC, PRMT8, PROM2, PRR3, PRTG, PSAT1, PSEN2, PSG6, PSMC3IP, PSMD4, PTBP1, PTCHD1, PTGER3, PTGFR, PTN, PTPRG, PTPRK, PTPRN2, QNG1, R3HCC1L, RAB27B, RAB34, RAB3C, RAB3IP, RABEP1, RAD21, RARA, RECQL5, RELT, RGL4, RGS16, RGS5, RIBC2, RIC1, RIMKLB, RIOX2, RNF133, RNF187, RNF19B, RPS15A, RPUSD4, RRBP1, RSAD2, RTCB, RUNX2, RYR2, S100A5, S100A7A, SAMD15, SARDH, SBSPON, SCAI, SCAMP4, SCARB1, SCIN, SCO2, SDC2, SEC14L2, SEC14L3, SEC22B, SEMA3A, SERGEF, SERP2, SERPINB10, SERPINB9, SFT2D1, SFXN5, SH2D3C, SIGLEC10, SIPA1L3, SIRPB2, SKAP2, SKIC3, SLAMF7, SLAMF8, SLC18A3, SLC19A3, SLC1A6, SLC22A16, SLC22A23, SLC22A7, SLC23A3, SLC24A3, SLC25A15, SLC25A40, SLC25A47, SLC26A1, SLC26A5, SLC29A1, SLC29A2, SLC2A8, SLC33A2, SLC35F4, SLC39A14, SLC44A4, SLC45A3, SLC4A11, SLC4A4, SLC6A11, SLC6A15, SLC6A16, SLC7A1, SLC7A11, SLC7A3, SLC7A5, SLPI, SMARCA2, SMARCB1, SMG6, SMIM11, SMOX, SNAP25, SNED1, SNX18, SNX29, SOAT2, SOCS7, SORBS2, SPIN3, SPOP, SPRYD7, SPTLC1, SRR, STARD6, STARD9, STAU2, STIMATE, STK17B, STK32C, STMN3, STMN4, STOML1, STT3B, STUM, STX3, STX7, SUSD4, SVIL, SYNDIG1, SYNE1, SYPL2, TAGLN3, TAT, TBC1D16, TBX19, TBXA2R, TBXT, TCF21, TCL1A, TCTN3, TDRD9, TEF, TFB1M, TGM2, TIAM2, TKT, TLE4, TLR7, TM6SF2, TMEM176A, TMEM200A, TMEM252, TMEM87B, TMSB4Y, TNFSF10, TNFSF14, TNNT3, TNS3, TOP2A, TOPORS, TRA, TRIM13, TRIM14, TRIM31, TRMT9B, TRPM1, TRPS1, TSNARE1, TSPAN4, TSPAN9, TTBK2, TTC7B, TUG1, TYMS, UBE2J2, UBE2T, UBE3D, UHRF1, ULK2, USP6, VASH1, VIPR2, WASL, WDFY2, WDHD1, WDR64, WEE1, WFDC9, WNT6, WWOX, XCL2, XRCC4, YAP1, YLPM1, ZBTB43, ZC4H2, ZCCHC24, ZCCHC7, ZEB2, ZFAND6, ZFP64, ZFR, ZMIZ1, ZMYM5, ZNF124, ZNF19, ZNF215, ZNF333, ZNF367, ZNF519, ZNF572, ZNF652, ZNF710, ZNF875, ZSCAN5A, ZSWIM1
Column: jcmm0013-3343-sd2.xls-cluster3-Gene_Symbol

Genes (442): AADAT, ABCC4, ABO, ABRAXAS1, ACVR1B, ADCK2, ADCY1, ADGRA2, ADGRG7, ADH7, ADSS1, AKAP1, AMELY, ANGPT2, AOAH, APBA1, APBB3, APLN, APOA5, AQR, ARHGAP18, ARID1B, ARL3, ARRB1, ARSA, ARSI, ARTN, ASB12, ASB4, ATG10, ATP10D, ATP2B2, ATP5F1C, ATP8B3, B4GALNT1, BACE2, BAIAP2L2, BATF3, BCAT1, BCL6, BHLHE40, BMP2, BPIFB2, BPIFB4, BRCA1, BRICD5, BST1, C14orf180, C18orf54, C1QTNF1, C1orf87, C2CD2, C6orf58, C7orf33, C9orf40, CABP4, CABP7, CACNA1G, CACNG4, CACNG7, CASP10, CASS4, CCDC149, CCDC172, CCDC181, CCL1, CCN1, CCNB3, CD244, CD40LG, CDC14B, CDC25A, CDH24, CDIN1, CDX1, CELF4, CELSR3, CENPS, CENPV, CEP70, CERS6, CFAP53, CFAP91, CHAC1, CHDH, CHRNE, CHST15, CHST8, CLDN7, CLDND2, CMPK2, CNR1, COPS8, CRIPT, CRTAM, CSF2, CSF3R, CSH1, CTPS1, CTSZ, CWC22, CWF19L1, CXCL10, CYB5A, CYP3A5, CYP4F22, DCX, DEFB129, DENND2A, DHCR7, DHDDS, DHRS3, DHX37, DKC1, DLC1, DMD, DNA2, DNMT3B, DPCD, DRC10, DUSP10, DYNLT2, DYRK1B, EDARADD, ELL2, ELOVL6, ENC1, EOMES, EPOR, ERBB3, ESCO2, ETFBKMT, ETV2, FAHD1, FAM135B, FAM13C, FAM167A, FAR1, FAR2, FASLG, FCHSD1, FIBCD1, FILIP1L, FNDC7, FOLR3, FXYD2, GABRA4, GABRB3, GAL3ST3, GALNT17, GALR3, GAS2L1, GAST, GBX1, GEMIN7, GFI1, GFRA2, GID4, GJB6, GKAP1, GLI3, GLT1D1, GNAO1, GP9, GPAM, GPC3, GPR107, GPR137, GPR35, GPR62, GPSM1, GRIK1, GRIN2C, GSG1L, GSTM5, GTPBP4, GZMK, HAPLN4, HAS3, HDAC11, HDGFL3, HIC2, HIRA, HLA-DQA1, HLX, HSPA14, HYI, ID2, IER3, IFNG, IL13, IL17RB, IL3, IL4, IL5, IL6R, IL7R, IL9, IL9R, INHBE, INPP4A, IQCH, IRAG2, ITPR1, JAKMIP2, JSRP1, KCNA2, KCNJ12, KCNQ4, KCNRG, KDELR3, KHDRBS3, KIAA0408, KLF4, KLHDC7A, KLRD1, KRIT1, KRT37, KRT7, LAMA3, LATS2, LDHAL6B, LGSN, LIF, LILRB1, LMO4, LPCAT4, LRRN3, LYZL4, MAN1C1, MAP3K13, MAP3K20, MAPDA, MASP1, MASP2, MAST2, MATCAP2, MCF2L, MCM4, MCM5, MCOLN2, MDFIC, ME3, MED30, MEF2C, MEIS3, MEP1B, MGST1, MISP3, MMP17, MMP25, MOGAT2, MOK, MPHOSPH9, MRPS5, MTFR1, MTG2, MUC3A, MUC6, MYBBP1A, MYH11, MYH14, MYO7A, MYOT, NAV1, NEDD1, NEFH, NFAT5, NFATC2, NGB, NHEJ1, NHERF2, NKX2-1, NLGN4X, NLRP7, NME4, NOX4, NT5DC2, NTRK2, NUF2, OGFR, OR5P3, OR7C1, ORC1, OTUD3, PACC1, PAICS, PALLD, PALS2, PAPPA, PAWR, PCDH11Y, PCSK2, PDE4D, PDLIM5, PDZD8, PELO, PER3, PEX5L, PHGDH, PHTF1, PIR, PKDCC, PLA2G3, PLEK, PLEKHG6, PLOD2, POFUT2, POGLUT2, POGLUT3, POLR1A, PPARD, PPIC, PPIF, PPP1R14C, PRCC, PRMT8, PROM2, PSAT1, PSEN2, PSG6, PTCHD1, PTGER3, PTGFR, PTPRG, PTPRK, PTPRN2, QNG1, R3HCC1L, RAB34, RBM47, RELT, RGS16, RGS5, RIBC2, RIC1, RIMKLB, RNF133, RNF187, RNF19B, RRBP1, S100A5, SAMD15, SARDH, SAXO2, SCARB1, SCIN, SDC2, SEMA3A, SERPINB9, SETD5, SFXN5, SIGLEC10, SKIC3, SLAMF7, SLAMF8, SLC18A3, SLC19A3, SLC1A6, SLC22A16, SLC25A15, SLC25A40, SLC25A47, SLC26A1, SLC29A1, SLC29A2, SLC33A2, SLC35F4, SLC39A14, SLC45A3, SLC4A11, SLC4A4, SLC7A1, SLC7A11, SLC7A3, SLC7A5, SLPI, SMARCA2, SMARCB1, SMOX, SNED1, SNX18, SOAT2, SPEF2, SPRYD7, SPTLC1, SRR, STARD6, STARD9, STK32C, STMN4, STOML1, STX3, SYNDIG1, SYNE1, TAGLN3, TBC1D30, TBX19, TBXA2R, TBXT, TCL1A, TCTN3, TDRD9, TEDC2, TEF, TIAM2, TKT, TLR7, TMEM176A, TMEM184A, TMEM39A, TMSB4Y, TMTC3, TNFSF10, TNFSF14, TNNT3, TRPS1, TTBK2, TTC7B, TYMS, UBE2J2, UBE2T, ULK2, VASH1, VIPR2, WASL, WDHD1, WFDC9, WNT6, YAP1, YLPM1, ZCCHC24, ZCCHC7, ZFP36L1, ZFP64, ZMYM5, ZNF19, ZNF215, ZNF333, ZNF572, ZNF829, ZNF875
Column: jcmm0013-3343-sd2.xls-cluster3-Ensembl

Genes (674): ABAT, ABCF2, ACAP2, ACSL3, ACTN1, ADAMTS6, ADAMTSL3, ADAP2, ADGRA3, ADGRE1, ADIG, ADPRH, AGPAT4, AGT, AKR1C3, ALDH1L1, ALPK3, ALX4, ANGPTL2, ANKRD17, ANKRD36B, ANKRD6, AP2A1, AP3B2, APAF1, APC2, ARFGEF2, ARHGAP29, ARHGAP35, ARHGAP5, ARHGEF10L, ARHGEF15, ARNT, ARPP21, ARR3, ARSD, ASAP3, ASIC1, ASIC3, ATAD3C, ATE1, ATF7, ATN1, ATP6V0A1, ATP7A, ATXN1, AUTS2, BAGE, BCAS1, BCL2L11, BCL2L15, BCL6B, BDH2, BEX3, BICRAL, BLOC1S5, BMP8A, BNIPL, BPNT1, BRD4, BROX, BRPF3, BRSK2, BTNL9, C1orf116, C8A, CABIN1, CACNA1B, CACNA2D4, CACNG3, CALCA, CALCB, CAPZA1, CARF, CASK, CASKIN1, CASR, CBLL1, CCM2, CD160, CD207, CD276, CD5, CD63, CDC50B, CDH11, CDH4, CEACAM3, CELA1, CELF3, CEP15, CEPT1, CFAP157, CFAP410, CFAP92, CHRDL2, CHURC1, CIDEA, CITED4, CLC, CLCA2, CLEC2D, CLEC3B, CLEC4E, CLIC5, CLNK, CLUL1, CLXN, CMA1, CNTROB, COL13A1, COL1A1, COL4A3, COL8A2, COPB1, CPE, CPVL, CPXM2, CREG2, CRISP3, CSNK2A1, CST3, CTTNBP2NL, CUBN, CUX2, CX3CR1, CXCL3, CXCL5, CYP1A1, CYP2A6, DAB2, DBN1, DENND4A, DGCR6L, DICER1, DIPK1C, DLGAP2, DLGAP3, DLGAP4, DLL3, DMC1, DMXL1, DNAH10, DNAH7, DNAJC21, DNAJC30, DNAJC4, DNM3, DOC2B, DOCK1, DOCK5, DOCK9, DOT1L, DRC2, DSG3, DTWD1, DUSP15, DUSP3, DYNLT5, ECM1, EFEMP2, EFHD1, EGLN3, EHMT2, ELAPOR1, ELL2, EPB41, EPB41L3, EPB41L4A, EPHB1, EPHB2, EPHB3, EPM2A, EPS8L1, ERAP2, ERBB2, ERCC6, ESRRG, EVC, F7, FADS1, FAIM2, FAM117B, FAM120C, FAM13A, FAM149B1, FAM227B, FANCM, FBXL5, FBXO9, FCER1G, FCGR3B, FCRL3, FCRLB, FGD2, FGD6, FGF1, FGF20, FHL5, FKBP1B, FLNC, FMN2, FN1, FNDC3A, FNTB, FOXE1, FOXP1, FPR2, FREM1, FRG1, FRMPD4, FUBP1, FYN, FZD4, G6PC1, GABARAPL1, GABBR2, GAS7, GCC2, GGA1, GK, GLB1, GLDN, GM2A, GNAS, GNPTAB, GNRHR, GPC3, GPHN, GPM6A, GPR26, GRHL3, GRID2, GRIK2, GRSF1, GSK3A, GUCA2B, GYG2, H6PD, HACE1, HCN3, HDAC10, HDAC9, HECA, HECTD2, HES4, HEXIM1, HEY2, HIC2, HIPK4, HLA-DOA, HLA-DOB, HLA-DPB1, HLA-DQB1, HLA-DRB4, HLF, HNRNPM, HOGA1, HPCA, HSPA4, HYCC1, ICA1, IFNB1, IGFBPL1, IHH, IKZF4, IL10RB, IL13RA1, IL18BP, IL1A, IL20RB, INSM2, IQGAP3, IRF5, ITGA11, ITGA2B, ITGAX, ITGB3, ITIH2, IVNS1ABP, IZUMO4, JMY, KATNIP, KCNB2, KCNC1, KCNC4, KCND3, KCNJ16, KCNJ3, KCNMB4, KCNS1, KCTD13, KCTD18, KIAA0319L, KIAA0513, KIAA1755, KIF1C, KIF26A, KIF27, KITLG, KLC1, KLHL24, KLHL3, KLK11, KLK8, KRTAP4-5, LAMC3, LAT2, LDHAL6A, LDLR, LGR5, LILRA2, LILRA4, LIN7B, LMCD1, LMO2, LOXL2, LOXL4, LRCH3, LRP10, LRP4, LSR, LTBP3, LTK, MACROD2, MAGI1, MAP1LC3A, MAP2K5, MAP3K4, MAPK12, MATN1, MATR3, MBTD1, MCF2L, MCL1, MCM3AP, MCPH1, MDN1, MED23, MED28, MEIS3, MESD, METTL27, MEX3C, MFAP3L, MFN1, MICAL3, MITF, MIXL1, MKNK2, MMP28, MOB3B, MORC1, MPPED1, MRE11, MRPS22, MS4A1, MSR1, MTERF2, MTSS1, MUC8, MXRA7, MYL10, MYL11, MYLIP, MYO10, MYOM1, N4BP2L1, NCR3, NDUFA10, NECTIN3, NEDD4L, NENF, NEURL1, NIPAL2, NOP53, NOVA2, NOX1, NOXA1, NPAS4, NPEPL1, NPHP1, NPHP3, NPRL3, NR2C1, NRIP1, NTRK2, NTSR1, NUP88, OCM, OCRL, OLAH, OLFM1, OMD, OPA1, OR2H2, OSBP2, OXT, PABIR1, PACSIN1, PAM, PAN2, PARD6G, PARP14, PAWR, PAX8, PAXBP1, PC, PCDH19, PCDHGC4, PCNX3, PDCD1, PDE11A, PDE3B, PDE4DIP, PDGFB, PDPN, PDPR, PEBP4, PEG10, PEX6, PGAP3, PGK2, PGM2L1, PGM3, PGPEP1, PHF20L1, PHKB, PIAS1, PIK3AP1, PIK3R2, PITPNB, PLAGL1, PLK1, PLN, PLPP3, PLS3, PMCH, PNOC, PNRC1, POLL, POLM, POLR3C, PON2, POU2AF1, PPFIBP2, PPIL6, PPP1R12B, PPP1R17, PPP2R2C, PRCP, PRDM2, PRG4, PSD3, PTCD2, PTGER2, PTGIR, PTGR2, PTGS1, PTN, PTPN1, PTPN4, PTPRB, PTPRF, PTPRS, PXMP4, PYROXD2, QKI, RAB26, RAB31, RAB37, RAD1, RAI1, RALGDS, RAPH1, RASGEF1B, RASSF4, RBMS3, RBPMS, RDH10, RDH5, REEP1, RERE, RET, RGCC, RGPD2, RGPD8, RHEB, RHOD, RHOQ, RIOK3, RIPK2, RMC1, RNASEL, RNASET2, RNF112, RNF152, RNF19A, RNF7, RORA, RPL18, RPL23, RPLP2, RSPH9, SACK1A, SAMD9L, SASH1, SAT1, SAYSD1, SC5D, SCGB3A2, SCN10A, SCN2A, SELP, SEMA3D, SEZ6L2, SGPP2, SH3GL2, SH3RF2, SIDT1, SIGLEC11, SIPA1L2, SIRPB2, SIRPD, SIRT5, SLAIN2, SLC12A6, SLC13A2, SLC14A1, SLC16A10, SLC1A1, SLC22A7, SLC25A29, SLC34A3, SLC35A2, SLC41A1, SLC44A1, SLC6A13, SMARCA4, SMYD1, SNCA, SNRPN, SNX19, SOCS2, SOX4, SP5, SP6, SPACA3, SPAG16, SPATS1, SPINT1, SPP1, SPSB3, SPTBN5, SREBF1, SS18L1, SSX2, STAB1, STAT2, STK25, STK38, STON1, STOX1, STRADA, SUFU, SULT1A2, SULT1C2, SUN5, SYNGR3, SYT5, TAS2R41, TAX1BP3, TBC1D12, TBC1D16, TBC1D17, TBC1D8, TBL1Y, TCEA1, TCERG1L, TCF7, TCF7L2, TENT2, TENT5A, TEX15, TFAP2A, TGFBR1, TGM5, THBS1, THRA, THRB, TIMMDC1, TIPARP, TLK2, TLR6, TMEM237, TMEM67, TNFRSF18, TNFRSF4, TNFRSF9, TNFSF13, TNFSF13B, TNNC2, TNS1, TNXB, TP73, TPCN2, TPTE, TRIM22, TRIM23, TRIM39, TRIM45, TRIM8, TRIO, TRMT1L, TRPM5, TSC22D3, TSKU, TTC39C, TTLL3, TTN, TTYH2, TUB, TXLNG, TXNIP, U2AF1L4, UBE2H, UBE2I, UBE2J2, UBE3B, UBR4, UFM1, UGGT2, UNC13A, UNC13B, UNC5D, UNC93A, USP31, USP6, UTS2, VAC14, VCL, VCPIP1, VSIR, VWA1, WAPL, WDR19, WNK2, WNK3, YPEL2, ZAN, ZBTB38, ZBTB7A, ZC2HC1A, ZER1, ZMAT3, ZMYND12, ZNF207, ZNF24, ZNF286A, ZNF416, ZNF420, ZNF443, ZNF446, ZNF484, ZNF500, ZNF519, ZNF547, ZNF561, ZNF621, ZNF708, ZNF74, ZNF83, ZSCAN2, ZXDC
Column: jcmm0013-3343-sd2.xls-cluster4-Gene_Symbol

Paper: PMC4516490 (part 1 of 3)
